Paper: PMC9396780
Source: Rummagene, which extracts columns of genes from supplementary tables. Genes are given as human symbols even where the study used another organism, and not in the table's order.

Column: 12859_2022_Article_4887.nxml--Lasso
Caption: provide results for the 10 highest-ranked genes identified by all the strategies in Table **5**  The highest-ranked selected 10 genes were found by the sparse logistic regression methods from the lung cancer datasetACAP2NTRK1SIAH2VWFECHDC3EGR1VTI1BCD74MAPK4METTL9
Genes (9): ARHGAP10 CYP51A1 INA NLRP2 P2RY10 PKM PMM2 PRKAR2B PRLR

Column: 12859_2022_Article_4887.nxml--Elastic_Net
Genes (9): AMDHD2 ELOVL4 HP HTRA1 NLRP2 P2RY10 PKM PVALB SLC11A2

Column: 12859_2022_Article_4887.nxml--HLR
Genes (10): ARL17A C6orf47 CD177 CNTNAP2 COL17A1 HTRA1 IL3 MAB21L4 SERPINA7 VIP

Column: 12859_2022_Article_4887.nxml--SGL
Genes (9): ARHGAP10 BFSP1 CYP51A1 GPALPP1 NLRP2 P2RY10 PKM PMM2 PRLR

Column: 12859_2022_Article_4887.nxml--Meta-Lasso
Genes (10): CD74 DSC2 EPB41L2 GPALPP1 NTRK1 P2RY10 PLSCR1 PRKAB2 PRLR TOR4A

Column: 12859_2022_Article_4887.nxml--DSL
Genes (10): ATIC BANK1 CD74 CD96 ECHDC3 HP NTRK1 RNASE2 S100A12 VPREB3

Column: 12859_2022_Article_4887.nxml--DA-DSL-
Genes (10): ACAP2 CD74 ECHDC3 EGR1 MAPK4 METTL9 NTRK1 SIAH2 VTI1B VWF
